Gene lists read by software from the paper's tables and supplementary files (Rummagene). Names were converted to human gene symbols, whatever the organism studied; row order is not kept.

Genes (57): CIITA, MYC, GFI1, ATF5, IRF2, BCL6B, IRF8, E2F4, COPS5, SOX11, NLRC5, MSC, FLI1, TRIM24, RUVBL1, SATB1, SPI1, PAX5, SPIB, NKX2-3, IRF4, HNF4A, DTX1, NFATC2, ID3, STAT6, BCL6, POU2AF1, ID2, FOXO1, FOXO4, CDKN2A, ELF4, MXI1, ZBTB17, NUPR1, E2F1, IRF1, MITF, REL, TOB1, PTTG1, STAT1, NFE2L2, XBP1, TFEB, GATA1, IRF3, NRF1, MAX, HOXA9, TFDP1, NFKB1, IRF7, TP53, IRF5, BRCA1
Column: 12864_2015_1774_MOESM5_ESM.xls-Sheet1-Additional_file_5_Supporting_data_for_Figure_5_numbers_are_z-scores_for_the_predictions_made_in_IPA

Genes (33): CD40, LY75, IL15, IL5, JAK1, CSF1, TLR2, CD40LG, IL4, TLR3, IL27, IFNB1, CD28, MKNK1, IFNG, IL6, TNFSF13B, EIF2AK3, B2M, PRKCB, EBI3, CSF2, TLR4, TNF, IL2, IL7, PTEN, MAP4K4, CSNK2A1, IL3, IFNA2, BTK, PTGER4
Column: 12864_2015_1774_MOESM5_ESM.xls-Sheet1-Unnamed_8

Paper: PMC4528784
